Paper: PMC4660831
Gene lists read by software from the paper's tables and supplementary files (Rummagene). Names were converted to human gene symbols, whatever the organism studied; row order is not kept.

Column: 13054_2015_1127_MOESM2_ESM.docx-0-Additional_file_2_Table_S2_Primer_sequences
Genes (19): ACTB BLVRA BLVRB C5 CD14 CD163 CD59 CXCL8 HMGB1 HMOX1 HP HPRT1 IL10 IL33 IL33R MIF SPHK1 TLR2 TUBB
